Paper: PMC8782480
Source: Rummagene, which extracts columns of genes from supplementary tables. Genes are given as human symbols even where the study used another organism, and not in the table's order.

Column: pone.0262051.s012.xlsx-Sheet2-Unnamed_8
Caption: genes encoding cellular receptors were also present in the H/S DE data set (see **S6 File**)  Excel spread sheet of genes in H/S-DE data set predicted to encode receptors.Columns designate: Ensemble Gene ID; Deseq2 normalized base mean for RNA-seq counts for all Sahiwal and Holstein samples; the log2 fold change between Holstein and Sahiwal samples for that gene; lfcSE (Standard Error of the log fold change); stat (Wald statistic); pvalue (unadjusted p value for the Wald test); padj (Benjamini-Hochberg adjusted p-value for significance of the Wald test; the gene name; description of protein/factor encoded by the gene; Yellow highlight designate genes also modulated in Theileria infected (TBL20) cells.(XLSX)  Click here for additional data file
Genes (134): ACVR1, ACVR2B, ADGRF3, ADGRL2, ADGRL3, ADRB3, AGTR1, ANTXR2, ASMT, BMPR1A, C3AR1, CCR1, CD101, CD2, CD300A, CD4, CD48, CD96, CELSR1, CRCP, CRLF1, CSF2RB, CYB5D2, CYSLTR1, DAG1, DCC, DDR2, DUS4L, EBAG9, EPHA10, EPHA2, EPHB3, EPS15L1, EPS8, EPS8L2, F2RL2, FAM171B, FCGR2B, FCGR3A, FZD5, GFRA3, GHSR, GPR142, GPR171, GPR180, GPR183, GPR19, GPR34, GPR85, GRB14, GRID2, GRIP1, GRM3, HAVCR2, HNF4A, HRH2, ICOSLG, IGSF3, IL10RA, IL12RB1, IL17RD, IL27RA, IL33R, IL7R, IRAK1, IRS2, ITGA4, ITGB7, KIR2DL5A, KLRK1, LBR, LENG9, LGALS3BP, LPAR6, LRP12, LRP3, LTB4R2, MRC1, NCR3, NOTCH3, OPRD1, OR4N5, OR52M1, OR5K1, P2RX3, P2RY8, PAQR4, PILRA, PKD2L1, PNRC2, PPFIA4, PRLR, PTGDR, PTGFR, PTGFRN, PTPN4, PTPRC, PTPRF, PTPRG, PTPRH, PTPRJ, PTPRK, RAMP2, REEP4, RIPK1, RIPK2, ROBO2, RTN4RL2, RTP4, RYR1, S1PR1, SELL, SIGIRR, SLAMF1, TAMALIN, TAS2R8, TICAM1, TLR2, TLR7, TMEM97, TNFRSF10D, TNFRSF25, TNK1, TNK2, TRAF1, TRAF6, TRAP1, TRIP13, TRPC6, TRPM2, TRPM6, TRPM8, VIPR2, VLDLR

Column: pone.0262051.s008.xlsx-Sheet1-Unnamed_8
Caption: 517 overlapped and were indicated as the infection associated Holstein/Sahiwal data set (IA-H/S): see **S2 File**  Excel spread sheet of the 517 genes in H/S-DE that overlap with genes designated as infection associated (modulated in TBL20 vs. BL20).Columns designate: Gene id; DESeq normalized base mean of counts in A (Sahiwal) samples; base mean counts in B (Holstein) samples; log2 fold change between mean of Holstein vs. Sahiwal sample counts; lfcSE (Standard Error of the log fold change); stat (Wald statistic); pvalue (unadjusted p value for the Wald test); padj (Benjamini-Hochberg adjusted p-value for significance of the Wald test; the gene name; description of protein/factor encoded by the gene.(XLSX)  Click here for additional data file
Genes (492): ABCA5, ABCA7, ABCF2, ABHD2, ABLIM3, ACAD9, ACAT2, ACER3, ACLY, ACP6, ACSL1, ACSS2, ACTA2, ACTN3, ACVR2B, ADAMTS18, ADD2, AFAP1L1, AHDC1, AIG1, AK1, AK8, ALCAM, ALDH1A1, ALDH3A2, ALPK2, AMDHD1, ANTXR2, ANXA5, ANXA7, ANXA8L1, ARF5, ARFGAP2, ARHGAP18, ARHGEF28, ARL5A, ARPC1B, ASB14, ATF6, ATP10D, ATP13A3, ATP6V1F, ATXN1, AURKC, AVPI1, B4GALT5, BAG2, BAIAP2L1, BCAS1, BCKDK, BCL2L14, BCL7A, BCL9, BDH1, BFSP1, BMP4, BPHL, BSCL2, BTD, C1QTNF12, C1QTNF6, C1R, C3AR1, CABCOCO1, CALR3, CBLB, CCDC102A, CCL5, CCR1, CD101, CD2, CD200, CD207, CD300A, CD48, CD96, CDC25A, CDH23, CDK3, CEP41, CERS1, CHKA, CITED2, CLSTN3, CLU, CMTR1, CMTR2, COG7, COX10, CPEB4, CPM, CRACD, CREB3L3, CSF2RB, CSNK1D, CYLD, CYSLTR1, CYTIP, DACT1, DAG1, DAPK2, DECR1, DENND2B, DHCR7, DHRS4, DHX58, DIPK1A, DNAH17, DNAJA3, DNAJC17, DNAJC22, DNAJC3, DNASE2, DNM1, DNPEP, DOCK9, DOP1B, DPYSL2, DRC8, DUS1L, DUSP10, DUSP5, DZIP3, EBI3, EEF2KMT, EEIG2, EHD4, ELOVL4, EMP1, ENPP5, ENTPD1, EPHA2, EPHB3, EPHX2, EPS8, ERC2, ESRP1, ETV2, EXOC3, EXOSC3, FAAH, FABP6, FADS1, FAIM, FAM161A, FAM241B, FBXO40, FCGR2B, FGD4, FHOD3, FKBP10, FLT3LG, FN3KRP, FOXP4, FREM1, FRMD4A, FRMD4B, FTL, FUCA2, FXYD6, GAB2, GALNT3, GALNT6, GBP4, GCNT2, GK, GLB1, GLIPR2, GNB1L, GOLGA7B, GPR19, GRM3, GTF2A1, GTF2H1, GTF3A, GTPBP3, GXYLT2, H2AC11, H2AC25, H2BC18, H2BC21, H2BC3, H2BC5, HDHD3, HEBP1, HERC6, HES1, HMGCR, HMGN5, HPCAL1, HRH2, HSH2D, HTATIP2, ICOSLG, IDH2, IDS, IFI35, IFI44, IFI6, IFIH1, IFT25, IL10RA, IL12RB1, IL33R, IL7R, IMP4, INTS10, IRF4, IRF7, ISG15, ITGA4, ITGB5, ITGB7, IVNS1ABP, JAKMIP3, JAML, KCTD1, KIAA0319L, KIFC3, KLF3, KLHDC1, KLRK1, LAMC1, LGALS3BP, LIG3, LITAF, LMBRD1, LONP2, LPAR6, LRFN3, LRRC1, LRRC8C, LRRK1, LSM4, LSS, LYSET, LZTS2, MAP1B, MAP2K2, MARVELD1, MCC, MED22, MED25, MERTK, MGAT4A, MGST2, MIA3, MKRN2, MLXIPL, MOV10, MPEG1, MPZL2, MRC1, MRM3, MROH6, MRPL17, MRPL24, MRPL4, MRPS11, MRPS22, MRPS9, MRTO4, MSMO1, MTSS2, MVK, MX1, MX2, MYH15, MYL12B, NAPSA, NCF2, NCF4, NCOA4, NCS1, NEK6, NFKBIE, NFKBIZ, NHERF1, NIFK, NINJ1, NMI, NMNAT2, NOL6, NOP9, NPL, NR2E1, NRAP, NRN1, NSG1, NT5C3A, NT5C3B, NTHL1, NTMT1, OAS2, OSBPL6, OSCP1, OTUB1, OTUB2, P4HA3, PARM1, PARP12, PARP14, PAX6, PCDH9, PCOLCE, PCYT2, PDE6H, PDXK, PELI1, PFN1, PGS1, PHLDB3, PINLYP, PITPNB, PKLR, PLAAT1, PLAU, PLCH1, PLD3, PLEKHF2, PLOD1, PLPBP, PMVK, POLR2L, PPFIA4, PRDM1, PRICKLE1, PRKCSH, PRLR, PRR30, PRSS23, PRSS57, PRUNE2, PSD4, PTER, PTPRG, PTPRJ, RAB19, RAB3B, RABGGTB, RAI1, RALGPS1, RASSF4, RBBP9, RBPJ, RBPMS2, RDH5, RFTN2, RGS10, RGS2, RHEX, RHOD, RIDA, RIGI, RIMKLB, RNASEL, RPL23A, RSAD2, RTN4RL2, RTP4, RXRB, S100A11, S100A3, S1PR1, SACK1D, SAMD9, SAMHD1, SC5D, SCN3A, SCRN1, SDCBP2, SDF2, SDR42E1, SDS, SEC14L1, SELL, SELP, SEPTIN5, SERPINB1, SETD4, SETD9, SGMS1, SHC3, SHTN1, SIL1, SLA, SLAMF1, SLC11A2, SLC16A7, SLC19A1, SLC25A15, SLC25A35, SLC29A2, SLC35A1, SLC39A11, SLC6A6, SLC7A6, SLC9A1, SLC9A7, SLFN11, SLIT2, SMPDL3A, SPARC, SPECC1, SPEF2, SPIRE2, SPOCK2, SSNA1, STARD3NL, STAT1, SUMO3, SUOX, SUSD4, SVOPL, SYNJ2, TBL2, TBL3, TCFL5, TCOF1, TDRD12, TEX12, TH, THNSL2, THOC3, THSD7A, TICAM1, TIMM44, TLE6, TLR2, TMCC2, TMED1, TMED3, TMED9, TMEM179B, TMEM62, TMIGD2, TNFSF10, TNFSF13B, TNK1, TOR1B, TP53INP1, TPCN2, TPM4, TPMT, TPRG1L, TRAP1, TRIB1, TRIM25, TRIM34, TRIM38, TRPC6, TRPM2, TRPM8, TSEN34, TSEN54, TSR3, TSTD1, TTC38, TTC7B, TTYH1, TUBA1C, TUBG1, TWNK, TXLNB, TXN2, UBASH3B, UBD, UBE2L6, UBE2O, UBE3D, UBE4A, UGCG, USE1, UTP15, VEZF1, VLDLR, VWA5A, WDR4, WIPI2, XCL1, XKRX, YIF1B, YRDC, ZBP1, ZBTB7A, ZCCHC13, ZDHHC13, ZNF205, ZNF35, ZNF419, ZNF554, ZNF572

Column: pone.0262051.s007.xlsx-Sheet1-Unnamed_19
Caption: expressed (DE) dataset (H/S-DE). The full list of H/S-DE genes can be viewed in **S1 File**  Excel spread sheet of 2211 H/S-DE genes (<0.1 FDR).Columns designate: Ensemble Gene ID; base mean of RNA-seq counts across all samples; log2 fold change between mean of Holstein vs. Sahiwal sample counts; lfcSE (Standard Error of the log fold change); stat (Wald statistic); p value (unadjusted p value for the Wald test); padj (Benjamini-Hochberg adjusted p-value for significance of the Wald test; DESeq2 normalized RNA-seq counts for each of the six Sahwal samples (Sah 1–6) and five Holstein (Hol 1–6); the gene name; an alternative gene name, when applicable; whether RNA-seq counts were consistent across all Sahiwal samples vs. Holstein; Interferon associated genes, as identified in the study of Liu et al. [50] or by GO [37]; description of protein/factor encoded by the gene. Yellow highlight designate genes also modulated in Theileria infected (TBL20) cells.(XLSX)  Click here for additional data file
Genes (2049): AASDH, ABCA10, ABCA2, ABCA4, ABCA5, ABCA6, ABCA7, ABCB10, ABCC2, ABCF2, ABHD12, ABHD2, ABLIM3, ABRACL, ABTB3, ACAD9, ACAT2, ACBD4, ACBD5, ACER3, ACLY, ACOT6, ACOX1, ACOX3, ACP4, ACP6, ACSL1, ACSL4, ACSS2, ACSS3, ACTA2, ACTG1, ACTN1, ACTN3, ACTRT3, ACVR1, ACVR2B, ADAMTS18, ADAMTS19, ADAMTS20, ADAMTS6, ADAP2, ADARB1, ADAT1, ADAT2, ADD2, ADGRF3, ADGRL2, ADGRL3, ADIRF, ADRB3, ADSS1, AFAP1L1, AFDN, AFF3, AFG2A, AFTPH, AGK, AGO4, AGPAT5, AGTR1, AHDC1, AIDA, AIFM2, AIG1, AK1, AK8, AKAP1, AKAP11, AKR1A1, AKR1B1, ALCAM, ALDH16A1, ALDH1A1, ALDH1B1, ALDH3A2, ALDH5A1, ALDH6A1, ALG13, ALG8, ALKBH1, ALKBH3, ALKBH6, ALPK2, AMDHD1, AMER2, AMPH, ANAPC16, ANAPC5, ANAPC7, ANKMY1, ANKMY2, ANKRD16, ANKRD33B, ANKRD40, ANKRD42, ANKRD50, ANKRD6, ANKS4B, ANTXR2, ANXA2, ANXA5, ANXA7, ANXA8L1, AOC2, AP1M1, AP1S2, AP3M1, AP3S2, AP5B1, APAF1, APBB3, APC, APMAP, APOA4, APOBEC2, APOBEC3H, APOL3, AQR, ARF1, ARF5, ARF6, ARFGAP2, ARFGEF2, ARHGAP18, ARHGAP21, ARHGAP26, ARHGAP32, ARHGAP6, ARHGDIB, ARHGEF11, ARHGEF28, ARID3C, ARL13B, ARL2, ARL5A, ARL8A, ARMC6, ARPC1B, ARSB, ARSI, ARSL, ASAP2, ASB14, ASB6, ASB9, ASCC3, ASL, ASMT, ASNSD1, ASS1, ASTE1, ATF2, ATF3, ATF5, ATF6, ATG101, ATG13, ATG7, ATL3, ATP10B, ATP10D, ATP13A3, ATP2C2, ATP5F1E, ATP6V0B, ATP6V0E1, ATP6V1F, ATP8B4, ATPAF2, ATXN1, ATXN3, ATXN7L3B, AUP1, AURKC, AVPI1, AZIN1, B3GNT6, B4GALT5, BABAM2, BACE1, BACH2, BAG2, BAIAP2L1, BBS10, BCAS1, BCAT2, BCKDHB, BCKDK, BCL2L14, BCL7A, BCL9, BDH1, BDH2, BEX5, BFSP1, BICD1, BICDL1, BLOC1S2, BMF, BMP1, BMP4, BMPR1A, BNIP1, BOC, BOLA2B, BORA, BPHL, BRD9, BRSK1, BSCL2, BTBD3, BTBD6, BTD, BTG1, C1QTNF12, C1QTNF6, C1R, C2CD3, C2CD4B, C3AR1, CA12, CABCOCO1, CACNB3, CACNG4, CACYBP, CADM4, CADPS2, CALCOCO2, CALHM2, CALHM3, CALHM6, CALR3, CALY, CAMK1, CAMKMT, CAMLG, CAMSAP1, CAP1, CAPN1, CAPZB, CARD6, CARHSP1, CASP4, CASP8, CASP9, CATSPERD, CAVIN3, CBLB, CBR1, CBR3, CBR4, CBX5, CC2D1B, CCDC102A, CCDC12, CCDC149, CCDC159, CCDC18, CCDC190, CCDC24, CCDC25, CCDC73, CCDC77, CCDC82, CCDC93, CCL25, CCL5, CCM2L, CCNC, CCNF, CCR1, CD101, CD109, CD1A, CD2, CD200, CD207, CD226, CD24, CD300A, CD300LF, CD4, CD48, CD55, CD59, CD6, CD96, CD99, CDA, CDADC1, CDC20, CDC25A, CDC42, CDCA4, CDCA8, CDH17, CDH23, CDHR1, CDK16, CDK20, CDK3, CDK4, CDK5RAP3, CDK6, CDKL4, CDKN2B, CDPF1, CDS2, CEBPZ, CECR2, CELSR1, CENPV, CEP192, CEP20, CEP41, CEP57, CEP57L1, CEP70, CERK, CERS1, CETN2, CFAP221, CFL1, CGA, CGAS, CHCHD3, CHCHD4, CHD1, CHD3, CHEK2, CHGA, CHKA, CHKB, CHMP4B, CHORDC1, CHSY3, CHTF8, CHTOP, CHUK, CIAO1, CIDEB, CILP2, CITED2, CLBA1, CLCA4, CLCN7, CLEC3B, CLIC1, CLK4, CLNS1A, CLSTN3, CLU, CMBL, CMPK2, CMTR1, CMTR2, CNBP, CNN1, CNN2, CNN3, CNOT2, CNOT6, CNOT8, CNPPD1, CNPY2, CNPY3, CNTN1, CNTNAP5, CNTRL, COA5, COBLL1, COCH, COG2, COG5, COG6, COG7, COL11A1, COL11A2, COL12A1, COL14A1, COL27A1, COL4A1, COL5A1, COL5A2, COL6A2, COLQ, COMT, COMTD1, COQ6, COQ9, CORO1A, COX10, COX14, COX7A1, COXFA4, CPEB4, CPM, CPNE2, CPSF2, CPT1B, CRACD, CRACR2A, CRBN, CRCP, CREB3L3, CRLF1, CRTAP, CRYBA4, CRYBG1, CRYBG2, CRYM, CSE1L, CSF1, CSF2RB, CSNK1D, CST7, CSTB, CSTF2, CTNNA1, CTNND1, CTPS1, CTPS2, CUBN, CUEDC2, CUL2, CXCL2, CYB5B, CYB5D2, CYLD, CYP20A1, CYP2J2, CYP2U1, CYP4V2, CYRIA, CYRIB, CYSLTR1, CYTIP, DAAM1, DACT1, DAG1, DAPK2, DARS1, DARS2, DAZAP2, DBNDD2, DBNL, DCAF4, DCC, DCTD, DCTN1, DCTN4, DCUN1D3, DDR2, DDT, DDX10, DDX52, DECR1, DENND1C, DENND2B, DENND4B, DENND4C, DEUP1, DGKZ, DHCR7, DHRS4, DHRS7, DHX36, DHX58, DIDO1, DIPK1A, DIS3L, DKK3, DLGAP4, DLK2, DMWD, DNAAF2, DNAAF4, DNAH11, DNAH17, DNAJA2, DNAJA3, DNAJC17, DNAJC22, DNAJC27, DNAJC3, DNAJC8, DNASE2, DNM1, DNPEP, DOCK11, DOCK9, DOP1B, DPM3, DPYSL2, DPYSL3, DPYSL4, DRC8, DRC9, DSCC1, DSE, DTX1, DTX2, DTX3L, DUS1L, DUS4L, DUSP10, DUSP22, DUSP5, DVL3, DYNC1I2, DYNC2I1, DYRK1A, DZIP3, E2F6, E2F7, EAPP, EBAG9, EBI3, ECE1, ECHDC2, ECHDC3, ECT2L, EDC3, EDRF1, EEA1, EEF1A1, EEF1E1, EEF2K, EEF2KMT, EEIG2, EFCAB6, EFHB, EFHD1, EFNA2, EFNB1, EHD2, EHD4, EID2, EIF2AK2, EIF2AK4, EIF2S1, EIF3A, EIF4EBP1, EIPR1, ELL3, ELOVL4, ELP1, ELP2, EMC7, EMC8, EMILIN1, EML5, EMP1, EMP3, ENC1, ENDOD1, ENG, ENOX1, ENPP5, ENTPD1, ENTPD4, EP300, EPC2, EPHA10, EPHA2, EPHB3, EPHX2, EPHX3, EPHX4, EPS15L1, EPS8, EPS8L2, ERC2, ERCC1, ERGIC1, ERGIC2, ERP27, ESAM, ESRP1, ETF1, ETFRF1, ETV2, EXOC1, EXOC3, EXOSC3, EXPH5, F2RL2, FAAH, FABP6, FADS1, FADS2, FAHD1, FAIM, FAM111B, FAM120B, FAM149B1, FAM161A, FAM171A1, FAM171B, FAM174C, FAM184A, FAM219B, FAM222B, FAM228B, FAM241B, FAM78A, FANCA, FANCB, FANCC, FANCL, FAT1, FAT4, FAU, FBLL1, FBXO24, FBXO31, FBXO36, FBXO40, FBXO43, FBXW11, FBXW4, FBXW8, FCGBP, FCGR2B, FCGR3A, FCHO1, FDFT1, FDX2, FDXACB1, FECH, FEM1A, FER1L5, FERMT1, FGD4, FGF12, FGFR1OP2, FGGY, FHIP1A, FHIP2B, FHL2, FHOD3, FIGLA, FITM2, FIZ1, FKBP10, FKBP14, FLT3LG, FLYWCH1, FMC1-LUC7L2, FMN2, FMNL2, FN1, FN3KRP, FOCAD, FOXJ2, FOXO1, FOXP4, FOXRED1, FOXS1, FPGT, FRAT2, FREM1, FRMD4A, FRMD4B, FRY, FSD1, FSD1L, FSIP1, FTL, FUBP3, FUCA2, FXYD6, FZD5, G6PD, GAB2, GABPB1, GADD45B, GADD45GIP1, GALNT3, GALNT6, GANC, GAREM1, GATD3, GBGT1, GBP4, GCAT, GCHFR, GCNT2, GCNT3, GDF1, GEM, GEMIN2, GFRA3, GGACT, GGCX, GGN, GGNBP2, GHITM, GHSR, GID8, GIN1, GK, GK5, GLB1, GLIPR2, GLMP, GLRX, GLRX5, GLYCTK, GNAI1, GNAS, GNAZ, GNB1L, GOLGA3, GOLGA5, GOLGA7B, GPANK1, GPAT2, GPAT4, GPR142, GPR171, GPR180, GPR183, GPR19, GPR34, GPR85, GRB14, GRID2, GRIP1, GRM3, GSDME, GSN, GSTK1, GSTT4, GSTZ1, GTF2A1, GTF2A2, GTF2H1, GTF2IRD1, GTF3A, GTPBP3, GUK1, GULP1, GXYLT2, H1-0, H1-10, H2AC11, H2AC25, H2BC18, H2BC21, H2BC3, H2BC5, HADH, HAGH, HAND1, HAS3, HAVCR2, HBQ1, HBS1L, HCN3, HDHD3, HDHD5, HEBP1, HEBP2, HECA, HELB, HEMK1, HERC1, HERC5, HERC6, HES1, HIF1A, HILPDA, HIRIP3, HIVEP2, HMGCL, HMGCR, HMGCS1, HMGN1, HMGN5, HMOX2, HNF4A, HNRNPC, HNRNPD, HNRNPH3, HPCAL1, HPS3, HRH2, HS3ST3A1, HS6ST1, HSD17B7, HSD3B7, HSF2BP, HSH2D, HTATIP2, HTRA4, IARS2, ICA1, ICE2, ICOSLG, IDH1, IDH2, IDI1, IDNK, IDS, IDUA, IER3IP1, IFFO1, IFI16, IFI27L2, IFI35, IFI44, IFI44L, IFI6, IFIH1, IFIT2, IFIT3, IFIT5, IFT172, IFT25, IFT80, IFT88, IGBP1, IGF2BP2, IGFBPL1, IGHMBP2, IGSF3, IGSF6, IKZF1, IL10RA, IL12RB1, IL17RD, IL23A, IL27RA, IL33R, IL6, IL7R, IL9, IMMP1L, IMMP2L, IMP4, INSIG1, INSYN1, INTS10, INTS4, INTS6, INTS8, IPO11, IQCE, IQCK, IQCN, IQGAP1, IRAK1, IRF2, IRF3, IRF4, IRF7, IRF9, IRS2, ISG15, ITFG2, ITGA1, ITGA2, ITGA4, ITGB4, ITGB5, ITGB6, ITGB7, IVNS1ABP, JAK1, JAKMIP3, JAML, JARID2, JOSD1, JPH1, KAT6B, KCNC4, KCNT1, KCTD1, KCTD9, KDM5C, KIAA0232, KIAA0319L, KIAA1958, KIAA2013, KIF3B, KIFBP, KIFC3, KIR2DL5A, KITLG, KLC4, KLF10, KLF15, KLF3, KLHDC1, KLHDC2, KLHDC8B, KLHL13, KLHL20, KLHL24, KLHL27, KLHL36, KLRK1, KRCC1, LAMC1, LANCL1, LAP3, LARP4, LBR, LCN6, LCP1, LDAF1, LENG9, LETMD1, LGALS3BP, LGALS8, LIAS, LIG3, LITAF, LMAN2L, LMBRD1, LMF1, LMF2, LMLN, LNX2, LONP2, LOXL3, LOXL4, LPAR6, LPL, LRATD1, LRCH4, LRFN3, LRP12, LRP3, LRRC1, LRRC27, LRRC32, LRRC63, LRRC71, LRRC8C, LRRC8E, LRRC9, LRRK1, LRRN4CL, LSM2, LSM4, LSS, LTB4R2, LTBP3, LTF, LTN1, LVRN, LXN, LYPD6, LYRM2, LYSET, LZTS2, M1AP, MAD2L1, MAD2L2, MAFG, MAFK, MAGI1, MALSU1, MAN2A2, MAOA, MAOB, MAP1B, MAP1LC3C, MAP2K2, MAP3K8, MAPK1, MAPRE2, MARK4, MARVELD1, MAST3, MATN2, MAX, MCAM, MCC, MCF2, MDFI, ME3, MED17, MED22, MED25, MEGF8, MEIS2, MERTK, METTL15, METTL8, MGAM, MGAT4A, MGME1, MGST2, MIA3, MICALL1, MIMS1, MIP, MKRN2, MLXIPL, MMAB, MMADHC, MMP2, MOB1A, MOB2, MOB4, MOCOS, MORF4L1, MORN2, MOSPD1, MOSPD2, MOV10, MPDU1, MPEG1, MPO, MPPE1, MPST, MPZL2, MRC1, MRM3, MROH1, MROH6, MRPL15, MRPL17, MRPL24, MRPL30, MRPL39, MRPL4, MRPL48, MRPL54, MRPS11, MRPS21, MRPS22, MRPS9, MRRF, MRTO4, MS4A8, MSH2, MSMO1, MST1, MTDH, MTERF4, MTFMT, MTHFD1, MTHFD2L, MTHFS, MTIF3, MTMR10, MTMR12, MTPN, MTRF1, MTSS2, MTX2, MVB12A, MVK, MX1, MX2, MYH15, MYL12A, MYL12B, MYL9, MYO18B, MYO1A, MYO1E, MYO1G, MYO5C, MYPOP, MYZAP, NAA80, NAAA, NABP2, NACC2, NADSYN1, NAGK, NALF2, NAPSA, NARS2, NCBP2, NCBP2AS2, NCF2, NCF4, NCKAP1, NCKIPSD, NCOA4, NCOR1, NCR3, NCS1, NDOR1, NDUFA1, NDUFA2, NDUFA3, NDUFB11, NDUFV2, NECAB3, NECAP2, NECTIN3, NEK11, NEK3, NEK6, NELFCD, NFAM1, NFATC2IP, NFE2L3, NFIX, NFKBIE, NFKBIL1, NFKBIZ, NFU1, NFX1, NFYC, NHERF1, NHLH2, NHS, NIFK, NINJ1, NIPAL2, NIPSNAP1, NIPSNAP3A, NLGN1, NLGN3, NMD3, NME3, NMI, NMNAT2, NMRAL1, NOL12, NOL6, NOL9, NOP58, NOP9, NOTCH3, NOXO1, NPDC1, NPHP4, NPL, NR2E1, NR2F6, NRAP, NRAS, NRBF2, NRBP1, NREP, NRN1, NRP2, NRTN, NSG1, NSMCE2, NSUN3, NSUN7, NT5C3A, NT5C3B, NT5DC3, NT5M, NTHL1, NTMT1, NTN1, NTN4, NTNG1, NUAK1, NUDT1, NUDT13, NUP210L, NUP35, NUP43, NVL, OARD1, OAS2, OCLN, OCRL, ODAD1, ODAD2, ODAD3, ODC1, ODF2, OFD1, OGG1, OPRD1, OR4N5, OR52M1, OR5K1, ORAI2, ORC4, ORC5, ORMDL1, OSBPL1A, OSBPL6, OSCP1, OSM, OSR1, OTUB1, OTUB2, OTUD3, OTULINL, OXR1, OXT, P2RX3, P2RY8, P3H4, P4HA3, PACSIN2, PAGR1, PAM16, PANK2, PAPLN, PAPSS2, PAQR4, PARG, PARM1, PARP10, PARP12, PARP14, PARP9, PARVG, PATL1, PAX6, PCDH17, PCDH18, PCDH7, PCDH9, PCED1B, PCK1, PCLO, PCOLCE, PCP4L1, PCSK5, PCYOX1L, PCYT2, PDCD10, PDE1C, PDE6H, PDK1, PDLIM1, PDLIM4, PDP1, PDXK, PDZD9, PDZK1, PEAK1, PEBP4, PELI1, PEX11A, PEX13, PEX16, PEX2, PEX6, PFKM, PFN1, PGAP1, PGBD2, PGGT1B, PGS1, PHACTR1, PHF14, PHKG1, PHLDB1, PHLDB3, PHYHD1, PI16, PI4KA, PIAS3, PIDD1, PIGA, PIGB, PIGO, PIGQ, PIH1D2, PIK3AP1, PIK3C3, PIK3CB, PILRA, PINLYP, PITPNB, PITRM1, PKD2L1, PKLR, PKP4, PLA2G2A, PLA2G2F, PLAAT1, PLAU, PLCB1, PLCH1, PLCXD2, PLD3, PLEC, PLEKHA4, PLEKHF2, PLEKHH2, PLOD1, PLPBP, PLPPR1, PLXNA4, PM20D2, PMM2, PMPCB, PMS1, PMVK, PNPLA4, PNRC2, PODXL2, POLD3, POLR2A, POLR2H, POLR2I, POLR2L, POLR2M, POLR3A, POLR3B, POLR3D, POM121C, POMGNT2, POP5, POU3F1, PPARGC1A, PPCS, PPFIA4, PPHLN1, PPIL1, PPIL2, PPIL3, PPL, PPM1L, PPP1R12A, PPP1R14D, PPP1R3D, PPP2R3C, PPP4R3B, PPP6R3, PPTC7, PRDM1, PRDM5, PRDM8, PRDM9, PRDX1, PRELID3A, PRICKLE1, PRKACA, PRKAR2A, PRKCA, PRKCB, PRKCI, PRKCSH, PRKX, PRLR, PRMT3, PROSER1, PRPF19, PRPF38B, PRPF40A, PRPF40B, PRPF8, PRPS2, PRPSAP2, PRR30, PRSS2, PRSS23, PRSS56, PRSS57, PRUNE2, PSD, PSD3, PSD4, PSMA3, PSMA4, PSMA5, PSMB3, PSMD13, PSME1, PSTK, PTCD2, PTER, PTGDR, PTGFR, PTGFRN, PTGR1, PTHLH, PTMS, PTP4A3, PTPN4, PTPRC, PTPRF, PTPRG, PTPRH, PTPRJ, PTPRK, PTRHD1, PUDP, PWWP2A, PYCR3, QSER1, RAB11FIP4, RAB19, RAB27A, RAB3B, RAB3GAP1, RAB6B, RAB9A, RABAC1, RABGAP1L, RABGGTB, RAC2, RADIL, RAI1, RALGPS1, RAMP2, RAP1A, RAP1GAP2, RAP1GDS1, RARS2, RASAL1, RASSF4, RBAK, RBBP7, RBBP9, RBL2, RBM12B, RBM15, RBM18, RBM3, RBM4, RBM48, RBM7, RBPJ, RBPMS2, RCCD1, RCL1, RDH13, RDH14, RDH5, REC8, REEP4, RETREG1, RETREG2, RFK, RFTN2, RGCC, RGL2, RGS10, RGS2, RGS22, RHBDF1, RHBG, RHEX, RHOB, RHOD, RHOH, RHOJ, RHOU, RIDA, RIGI, RIMKLB, RIN3, RINL, RIOK2, RIPK1, RIPK2, RMP64, RNASEH1, RNASEL, RNF13, RNF135, RNF138, RNF14, RNPS1, ROBO2, ROCK2, ROM1, RP2, RPA2, RPF1, RPF2, RPL10, RPL12, RPL15, RPL23A, RPL26L1, RPL36AL, RPL7L1, RPRM, RPS2, RPS6KA1, RPS6KB1, RPUSD3, RSAD2, RSPH14, RSRC2, RSU1, RTN4IP1, RTN4RL2, RTP4, RTRAF, RUFY2, RUNDC3B, RWDD2A, RWDD2B, RWDD3, RXRB, RYR1, S100A10, S100A11, S100A2, S100A3, S1PR1, SAC3D1, SACK1D, SAMD10, SAMD9, SAMHD1, SAP18, SAP30L, SARDH, SAT1, SBK1, SC5D, SCAF4, SCN2A, SCN2B, SCN3A, SCN9A, SCO2, SCP2, SCRN1, SDCBP2, SDF2, SDHAF4, SDR42E1, SDR42E2, SDS, SEC14L1, SEC14L5, SEC23A, SEC62, SELENOM, SELENOO, SELL, SELP, SEMA3D, SENP2, SENP3, SENP6, SEPTIN4, SEPTIN5, SEPTIN8, SERINC1, SERINC5, SERPINB1, SET, SETD4, SETD7, SETD9, SETDB2, SFI1, SFMBT2, SFXN3, SFXN4, SGCE, SGMS1, SGPP1, SH2B3, SH2D1B, SH2D4A, SH3BGRL3, SH3BP5, SH3RF2, SHC3, SHFL, SHKBP1, SHROOM4, SHTN1, SIGIRR, SIGLEC1, SIK2, SIL1, SIPA1L2, SIRT3, SIRT5, SKAP2, SLA, SLAMF1, SLC10A5, SLC11A2, SLC16A2, SLC16A7, SLC19A1, SLC22A15, SLC24A3, SLC25A1, SLC25A14, SLC25A15, SLC25A16, SLC25A24, SLC25A29, SLC25A30, SLC25A35, SLC25A4, SLC25A45, SLC27A2, SLC29A2, SLC2A4RG, SLC30A1, SLC30A4, SLC35A1, SLC37A2, SLC37A3, SLC39A11, SLC39A2, SLC40A1, SLC44A3, SLC49A3, SLC4A3, SLC4A8, SLC68A1, SLC6A1, SLC6A12, SLC6A15, SLC6A6, SLC7A3, SLC7A6, SLC7A9, SLC9A1, SLC9A7, SLC9B1, SLC9C1, SLCO2A1, SLFN11, SLIT2, SLITRK5, SLK, SMARCA4, SMC1A, SMC6, SMDT1, SMIM12, SMIM20, SMIM24, SMIM7, SMOX, SMPDL3A, SMTNL2, SMYD1, SNAPC3, SNAPC4, SNCB, SNPH, SNX19, SNX20, SNX27, SNX7, SOCS7, SORD, SOWAHB, SOX6, SPAM1, SPARC, SPART, SPATA16, SPATA20, SPECC1, SPEF2, SPEM2, SPINT1, SPIRE2, SPMAP2, SPN, SPOCK2, SPR, SPRTN, SPRY1, SPRYD7, SPTBN5, SPTLC1, SPX, SQLE, SRBD1, SRD5A1, SREBF2, SRSF10, SRSF3, SRSF6, SRSF7, SSB, SSH3, SSNA1, ST3GAL6, ST6GALNAC2, STAM2, STAMBPL1, STAP2, STARD13, STARD3NL, STARD4, STAT1, STAT2, STEAP1, STON1, STX1A, STX6, SUGCT, SUGP2, SULT2A1, SULT4A1, SULT6B1, SUMO2, SUMO3, SUOX, SUSD4, SVIL, SVOPL, SYF2, SYNJ2, SYT4, SYTL2, SZT2, TACC1, TAF6L, TAGLN3, TAMALIN, TANC2, TARBP1, TAS2R8, TATDN1, TBC1D20, TBC1D25, TBC1D31, TBCC, TBL2, TBL3, TCF12, TCFL5, TCOF1, TCTN1, TDRD12, TECPR2, TENM4, TERF2, TET1, TEX12, TFCP2, TFPT, TGFA, TGFB2, TGFBI, TH, THAP11, THAP12, THBS3, THNSL2, THOC1, THOC3, THOC5, THOC7, THSD7A, THUMPD2, TICAM1, TIMM17A, TIMM44, TJAP1, TKFC, TLCD5, TLE1, TLE6, TLK1, TLN1, TLN2, TLR2, TLR7, TM6SF2, TM9SF2, TMCC2, TMED1, TMED3, TMED9, TMEM102, TMEM107, TMEM120B, TMEM128, TMEM161A, TMEM175, TMEM179B, TMEM186, TMEM190, TMEM203, TMEM204, TMEM205, TMEM208, TMEM35B, TMEM45A, TMEM47, TMEM50B, TMEM62, TMEM64, TMEM74, TMEM86B, TMEM94, TMEM97, TMIGD2, TMOD1, TMPRSS9, TMTC3, TNFAIP8, TNFRSF10D, TNFRSF25, TNFSF10, TNFSF13B, TNFSF18, TNK1, TNK2, TOR1A, TOR1AIP2, TOR1B, TP53INP1, TPCN2, TPK1, TPM4, TPMT, TPRG1L, TRA2A, TRAF1, TRAF6, TRAP1, TRAPPC2L, TRAPPC3, TRERF1, TRIB1, TRIM17, TRIM21, TRIM23, TRIM25, TRIM34, TRIM38, TRIM45, TRIM52, TRIP13, TRIT1, TRMO, TRMT1, TRMT44, TRPC6, TRPM2, TRPM6, TRPM8, TRPS1, TSACC, TSC22D1, TSC22D2, TSC22D4, TSEN34, TSEN54, TSGA10IP, TSHB, TSHZ1, TSLIG3B, TSLIG3C, TSNARE1, TSPAN15, TSPAN2, TSR3, TST, TSTD1, TTC22, TTC27, TTC3, TTC38, TTC39B, TTC7B, TTC9C, TTYH1, TUBA1A, TUBA1B, TUBA1C, TUBB, TUBB3, TUBG1, TUBG2, TUT4, TVP23A, TWNK, TWSG1, TXLNB, TXN, TXN2, TXNDC16, TYK2, TYW1, TYW2, UACA, UBA2, UBA7, UBAC2, UBASH3B, UBD, UBE2D2, UBE2F, UBE2L6, UBE2O, UBE2U, UBE2Z, UBE3D, UBE4A, UBLCP1, UBQLN4, UBXN11, UCK2, UFC1, UFD1, UGCG, UGGT2, UGT8, ULBP3, ULK2, UNC119, UPF3A, UQCC1, USE1, USF2, USP1, USP21, USP25, UTP11, UTP15, VAMP4, VANGL2, VAPA, VAPB, VASH2, VASN, VEZF1, VEZT, VIPAS39, VIPR2, VLDLR, VMA12, VMAC, VPS25, VPS26A, VPS52, VRK2, VWA3A, VWA5A, WDR1, WDR26, WDR37, WDR4, WDR43, WDR59, WDR75, WDR87, WDR89, WHAMM, WIPI2, WLS, WNT5A, WNT7B, WTAP, WWTR1, XCL1, XG, XKR5, XKRX, XTBD1, YAF2, YBX3, YEATS4, YIF1A, YIF1B, YJU2B, YRDC, YWHAB, YY1, ZBP1, ZBTB38, ZBTB40, ZBTB48, ZBTB7A, ZC2HC1B, ZC2HC1C, ZC3HAV1L, ZCCHC13, ZCCHC14, ZCCHC17, ZDHHC13, ZDHHC24, ZFAND1, ZFAND3, ZFC3H1, ZFR, ZFYVE19, ZHX2, ZMYM4, ZMYM5, ZMYM6, ZNF114, ZNF140, ZNF146, ZNF16, ZNF177, ZNF19, ZNF2, ZNF200, ZNF205, ZNF212, ZNF214, ZNF22, ZNF235, ZNF239, ZNF274, ZNF281, ZNF286A, ZNF304, ZNF318, ZNF329, ZNF335, ZNF34, ZNF35, ZNF397, ZNF419, ZNF470, ZNF500, ZNF513, ZNF514, ZNF550, ZNF554, ZNF566, ZNF572, ZNF576, ZNF583, ZNF623, ZNF624, ZNF629, ZNF691, ZNF74, ZNF777, ZNF831, ZNFX1, ZNG1B, ZNHIT6, ZPBP, ZSCAN12, ZSCAN23, ZSCAN25, ZSCAN31, ZSWIM7, ZWINT, ZXDC, ZYG11A, ZZZ3

Column: pone.0262051.s007.xlsx-Sheet1-Unnamed_20
Genes (97): ALG14, ALG5, ANTKMT, ANXA8, APTX, ATP5F1E, ATXN7L1, BAIAP2, C15orf61, C18orf54, C2CD4A, CABCOCO1, CCDC150, CDC42BPG, CDK11B, CEPT1, CGAS, COQ7, COX7C, CRLF2, CXorf38, DCAF4, DDHD1, DIPK1A, DNAJC28, DOP1B, EPB41, FBN2, FCGR3A, FMC1-LUC7L2, FSAF1, GATD3, GIMAP8, GPAT4, GSS, GUCY1B1, H2AX, H2BC21, HILPDA, HNRNPC, HNRNPD, HORMAD1, IER2, IFT22, IQCN, IRF2BP1, ISG20, KCNMB1, KIF26B, LAS1L, LRATD1, MAD2L1, MAN1B1, METAP2, MISO1, MOB4, MSANTD3, MTRFR, MTSS2, NHERF2, OTULINL, P4HA2, PEG10, PISD, PLAAT1, PSEN1, PSMB11, PTS, PXYLP1, RCHY1, RFXANK, RHEX, RPL23A, RPL36A, SERPINB6, SLC49A3, SLX4IP, TACR2, TAP2, TEDC2, THOC7, TKFC, TLCD5, TRMT61A, TUBB, TUBB2A, TUT4, UBE2V2, UTP14A, VDAC3, VWA8, WAPL, ZC3H7A, ZNF345, ZNF496, ZNF512B, ZSCAN31

Column: pone.0262051.s006.docx-0-Upstream_Regulator
Caption: results were obtained for both the full and IA data sets (Table 3 & **S3 Table**)  Top upstream regulators with predicted activated or inhibited activation states in infection-associated H/S-DE genes.In total 655 upstream regulators were found with a p-value of < 0.05; including 123 with a significantly predicted activation state (activated or inhibited, based on a z-score >2, or <-2). Only the top 20 activated and top 20 inhibited regulators based on z-score are presented in the table.(DOCX)  Click here for additional data file
Genes (30): ACKR2, DNASE2, EIF2AK2, IFNA2, IFNB1, IFNG, IFNL1, IKZF3, IL10RA, IL1RN, INSIG1, IRF1, IRF3, IRF5, IRF7, MAPK1, MAVS, NKX2-3, NUPR1, PNPT1, POR, PRL, SIRT1, SOCS1, SP110, TAB1, TLR9, TRIM24, USP18, VEGFA

Column: pone.0262051.s011.xlsx-Sheet1-Unnamed_8
Caption: 83 predicted to encode secreted/extracellular proteins, with 28 of these identified as infection associated (**S5 File**)  Excel spread sheet of genes in H/S-DE data set predicted to encode secreted proteins.Columns designate: Ensemble Gene ID; DESeq normalized base mean of counts in all samples; log2 fold change between mean of Holstein vs.Sahiwal sample counts; lfcSE (Standard Error of the log fold change); stat (Wald statistic); pvalue (unadjusted p value for the Wald test); padj (Benjamini-Hochberg adjusted p-value for significance of the Wald test; the gene name; description of protein/factor encoded by the gene; prediction of location based on gene ontology data in Genecards [35]; Yellow highlight designate genes also modulated in Theileria infected (TBL20) cells.(XLSX)  Click here for additional data file
Genes (80): ADAMTS18, ADAMTS19, ADAMTS20, ADAMTS6, APOA4, ARSI, BMP1, BMP4, BTD, C1QTNF12, C1QTNF6, C1R, CCL25, CCL5, CD55, CD59, CHGA, CILP2, CLEC3B, CLU, COCH, COL12A1, COL27A1, COL4A1, COL5A2, COL6A2, CPM, CST7, CUBN, CXCL2, DKK3, DNAJC3, EBI3, EFNA2, EMILIN1, FCGR3A, FN1, FUCA2, GDF1, HTRA4, IGFBPL1, IL23A, IL9, LAMC1, LGALS3BP, LOXL3, LOXL4, LPL, LTBP3, LTF, LYPD6, MATN2, MPO, MST1, NAPSA, NRN1, NTN4, NTNG1, OSM, OXT, PAPLN, PCOLCE, PCSK5, PEBP4, PINLYP, PLAU, PRSS2, PRSS57, PTHLH, SDF2, SLIT2, SMPDL3A, SPARC, SPOCK2, TGFBI, THBS3, TNFRSF25, TNFSF10, TSHB, XCL1
